Paper: PMC10932076
Gene lists read by software from the paper's tables and supplementary files (Rummagene). Names were converted to human gene symbols, whatever the organism studied; row order is not kept.

Column: ijms-25-02836.nxml-Table_1-Unnamed_1
Genes (20): ASNS, ENO2, GPC3, MYOD1, GABBR1, RELN, IGFBP5, ATF3, SREBF1, GAD1, AGT, LTBP1, VEGFA, FYN, DDIT3, EFNA5, FAM20C, STC2, CYP2E1, ATF4

Column: ijms-25-02836.nxml-Table_1-Unnamed_3
Genes (20): ATF3, ASNS, SRGN, ATF4, EFNA5, LTBP1, ACKR3, IGFBP5, STC2, FYN, RCN1, MXRA8, DDIT3, GAD1, GPC3, LPAR3, VEGFA, EPHA3, FAM20C, AGT

Column: ijms-25-02836.nxml-Table_1-Unnamed_5
Genes (20): ENO2, GPC3, SREBF1, GAD1, VEGFA, IGFBP5, AGT, ATF3, DDIT3, ACKR3, ATF4, FYN, ASNS, DDIT4, GABBR1, FAM20C, RELN, MYOD1, EFNA5, LTBP1

Column: ijms-25-02836.nxml-Table_1-Unnamed_7
Genes (20): GABBR1, FSCN1, CHAC1, DDIT3, CYP2E1, ASNS, MYOD1, DDIT4, ALDH2, GABRA5, SMARCD3, CTH, BEST1, ENO2, ATF3, PCK2, ATF4, VEGFA, AGT, EFNA5

Column: ijms-25-02836.nxml-Table_1-Unnamed_9
Genes (20): MXRA8, DDIT3, GPC3, LTBP1, ATF3, LPAR3, VEGFA, PCP2, STC2, CHAC1, RCN1, EFNA5, EPHA3, GABBR1, ATF4, FAM20C, ACKR3, AGT, IGFBP5, ASNS
